Source: Rummagene, which extracts columns of genes from supplementary tables. Genes are given as human symbols even where the study used another organism, and not in the table's order.

Genes (8): C12orf57, C2, C3, C4A, C5, C6, C7, C9
Column: 12959_2019_Article_193.nxml--IP
Caption: There are a number of errors in Tables 1 and **2**  Assessment of coagulation markers and bleeding scores with consanguinity/ethnicity*C1C2C3C4C5C6C7C8C9C10C11AC11BC12C13AC13B

Paper: PMC6448250
